Source: Rummagene, which extracts columns of genes from supplementary tables. Genes are given as human symbols even where the study used another organism, and not in the table's order.

Genes (5): MAX, FOXC1, HES1, SOX9, TCF24
Column: 41598_2020_58470_MOESM7_ESM.xls-Лист1-Human_id; 41598_2020_58470_MOESM7_ESM.xls-Лист1-Human_name
Caption: three stages of regeneration. Sequences of PCR primers are shown in the Supplementary Table **S6**  Table S6

Paper: PMC6992634
